Gene lists read by software from the paper's tables and supplementary files (Rummagene). Names were converted to human gene symbols, whatever the organism studied; row order is not kept.

Genes (64): ADAM19, AGTR1, ALDH3B2, APLNR, BMP7, CCNE1, CDA, CDH5, CGA, CLIC3, CMKLR2, COBLL1, COL17A1, COL3A1, COL4A1, CSF3R, CSH2, CYP11A1, DAB2, DHRS2, DLK1, F5, GATA2, GATA3, GDPD5, GLI3, GPNMB, HAPLN1, HSD11B2, HSD17B2, IDO1, IFI30, INHA, ISYNA1, KCNN4, KRT23, LAIR2, LAMA3, LGMN, LGR5, LYVE1, MAGEA4, MFAP5, NEDD9, PAMR1, PECAM1, POR, PRG2, SCNN1B, SDC1, SERPINB9, SLC16A3, SLC16A4, SLC7A4, SLCO2A1, TBX2, TBXA2R, TFAP2C, TRIM58, TRPC6, TRPV6, TWIST1, VAV3, WNT2
Column: srep26501-s4.xls-Sheet1-Gene
Caption: Supplementary Table S5

Paper: PMC4880915
